Paper: PMC4191889
Source: Rummagene, which extracts columns of genes from supplementary tables. Genes are given as human symbols even where the study used another organism, and not in the table's order.

Column: pgen.1004588.s020.xlsx-Table_S1-Unnamed_1
Caption: ubiquitination was not included in PTM counts (see Methods). The anti-H2AK119ub antibody (#87, see **Table S7**)  Antibodies used in this study that recognize post-translationally modified histone proteins. Vendor (or lab head), catalog or ID number, and dilution used for immunostaining or western analysis in this study are listed. Results from the modENCODE project [53] are also listed (Positive signals in C. elegans for antibodies are indicated in the following applications: C is chromatin immunoprecipitation and W is western analysis).(XLSX)  Click here for additional data file
Genes (9): KRT15, KRT16, KRT20, KRT23, KRT27, KRT36, KRT5, KRT79, KRT9

Column: pgen.1004588.s020.xlsx-Table_S1-Unnamed_2
Genes (10): KRT10, KRT16, KRT20, KRT23, KRT27, KRT36, KRT5, KRT7, KRT79, KRT9

Column: pgen.1004588.s018.xlsx-Table_S6-H3-Unnamed_19
Caption: (253 PTM histone spectra IDs/5998 total histone spectra IDs = 4.2%) (Tables S3, S4, **S5**)  Peptides from all histone H3 proteins that were identified by MuDPIT analysis. Full tryptic peptides matching to each histone H3 protein (locus) are listed. Sequence count is the number of unique peptides identified that match to the proteins shown. Spectrum Count is the total number of full-tryptic peptides identified that match to each set of proteins shown. Peptides shown in grey text were not included in spectral counts. Sequence Coverage is the % of the protein that was detected by peptides identified. Peptide features identified by mass spectrometric analysis are shown. NSAF and EMPAI are relative abundance values in which higher values correlate with higher abundance [48]–[50]. Modified residues (PTMs) are denoted by adjacent parenthesis with the molecular weight of the modification shown: acetylation (42.0106), methylation (14.0157), di-methylation (28.0313), and ubiquitination (114.0429).(XLSX)  Click here for additional data file
Genes (5): KRT14, KRT23, KRT27, KRT36, KRT79

Column: pgen.1004588.s021.docx-0-Unnamed_1
Caption: of the PTM marks in C. elegans share similar fates as those in mouse (**Table S8**)  The status of paternal histone modification marks identified and tracked in the embryo in this study compared with mouse.(DOCX)  Click here for additional data file
Genes (7): KRT16, KRT20, KRT23, KRT27, KRT36, KRT5, KRT79
